Paper: PMC5902990
Source: Rummagene, which extracts columns of genes from supplementary tables. Genes are given as human symbols even where the study used another organism, and not in the table's order.

Column: 13072_2018_Article_188.nxml--Interacting_protein
Caption: SIN3 proteins serve as the scaffold for a histone-modifying complex [**2**]  SIN3 interacts with a variety of binding partners to perform its biological functionMAD-MAXIKAROSFOXK1NANOGFAM60AMeCP2OGTTET1BBXSMRTBRG1, hBRMEMSYNav1.2, Nav1.6
Genes (9): BBX EMSY FOXK1 IKZF1 NANOG NCOR2 OGT SINHCAF TET1
